Paper: PMC9642896
Gene lists read by software from the paper's tables and supplementary files (Rummagene). Names were converted to human gene symbols, whatever the organism studied; row order is not kept.

Column: pone.0276904.s002.xlsx-Total_proteins_identified-PG_Genes
Caption: (n = 25) (S1 Table). A total of 659 proteins were identified for characterization (**S2 Table**)  List of the total proteins identified by mass spectrometry in a cohort of LC, HCC, and HC patients.(XLSX)  Click here for additional data file
Genes (655): AARS1, ABCB6, ABHD14B, ABRACL, ACAT2, ACLY, ACOT7, ACP1, ACTB, ACTC1, ACTG1, ACTN4, ACTR1A, ACTR2, ACYP1, ADD1, ADD2, ADH5, ADISSP, ADK, ADRM1, ADSL, AGO2, AHCY, AHSP, AIDA, AK1, AKR1A1, AKR1B1, AKR1C3, AKR1E2, AKR7A2, ALAD, ALB, ALDH16A1, ALDH1A1, ALDH3A2, ALDH9A1, ALDOA, ALDOC, AMPD3, ANK1, ANK3, ANKFY1, ANP32A, ANXA1, ANXA5, ANXA7, AP2A1, AP2B1, AP2M1, AP2S1, APEH, APOB, APRT, AQP1, ARF3, ARG1, ARHGAP1, ARHGDIA, ARHGDIB, ARIH2, ASL, ATG3, ATIC, ATL3, ATP2B1, ATP2B4, ATP6V1A, ATP6V1B2, ATP6V1E1, ATP6V1H, ATXN3, BCAM, BID, BLMH, BLVRA, BLVRB, BOLA2, BPGM, BROX, BSG, CA1, CA2, CA3, CALM1, CAMP, CAND1, CANX, CAP1, CAPN1, CAPN2, CAPNS1, CAPZA1, CAPZA2, CAPZB, CARHSP1, CARM1, CAST, CAT, CBR1, CCS, CCT2, CCT3, CCT4, CCT5, CCT6A, CCT7, CCT8, CD44, CD47, CD59, CDC42, CFL1, CHMP4A, CHORDC1, CIAO1, CIAO2A, CISD2, CLIC1, CLIC2, CLIC6, CLNS1A, CLTC, CMBL, CMPK1, CNDP2, CNRIP1, COASY, COPS2, COPS3, COPS4, COPS5, COPS6, COPS7A, COPS7B, COPS8, CPPED1, CRKL, CRLF3, CROCC2, CSE1L, CSNK1A1, CSNK2A1, CSTB, CTPS1, CTPS2, CTSG, CUL1, CUL2, CUL3, CUL4A, CUL5, CYB5A, CYB5R3, CYRIB, CZIB, DARS1, DBNL, DCAF11, DCTN1, DCTN2, DCUN1D1, DCXR, DDB1, DDI2, DDT, DEFA1, DERA, DHRS11, DHX9, DIAPH1, DMTN, DNAJB1, DNAJB2, DNM2, DNPEP, DNPH1, DPP3, DSTN, DTYMK, DUSP23, DYNLL2, EEF1A1, EEF1D, EEF1G, EEF2, EHBP1L1, EHD1, EIF2S1, EIF2S3, EIF4A1, EIF4A2, EIF4B, EIF4E, EIF4EBP1, EIF5, EIF5A, EIF6, ENDOD1, ENO1, ENO2, ENO3, ENOPH1, ENOSF1, EPB41, EPB42, ERMAP, ESD, EZR, FABP5, FAH, FAM114A2, FASN, FBXO7, FDPS, FERMT3, FH, FKBP1A, FLNA, FLOT1, FLOT2, FN3K, FN3KRP, FSCN1, G6PD, GABARAPL2, GALT, GAPDH, GAPVD1, GBE1, GCLC, GCLM, GDI1, GDI2, GET3, GFUS, GGCT, GLIPR2, GLO1, GLOD4, GLRX, GLRX3, GMFG, GMPPA, GMPPB, GMPR, GNB1, GNPDA1, GOT1, GPHN, GPI, GPS1, GPX1, GPX4, GRHPR, GSR, GSS, GSTM3, GSTO1, GSTP1, GSTT1, GYPA, H2BC12, H4C1, HAGH, HBA1, HBB, HBD, HBE1, HBG1, HBG2, HBM, HBQ1, HBZ, HDDC2, HDHD2, HEBP1, HEBP2, HGS, HINT1, HK1, HMBS, HNRNPK, HPRT1, HPS1, HSP90AA1, HSP90AB1, HSP90B1, HSPA1A, HSPA4, HSPA5, HSPA8, HSPB1, HSPH1, HUWE1, ICAM4, IDE, IDH1, IGBP1, IMPA1, IPO5, IPO7, IPO9, IRGQ, ISOC1, IST1, KEL, KPNA4, KPNA6, KPNB1, KRAS, KRT1, KRT10, KRT14, KRT2, KRT5, KRT6B, KRT9, LANCL1, LANCL2, LAP3, LASP1, LCP1, LDHA, LDHB, LGALS3, LPIN2, LSM3, LTA4H, LXN, LYPLAL1, LYZ, LZIC, MAP2K1, MAP2K2, MAP2K3, MAPK1, MAPK1IP1L, MAPRE1, MAT2A, MCTS1, MDH1, MIF, MINDY3, MOB1B, MPO, MPP1, MPST, MRI1, MSN, MTAP, MTHFD1, MTPN, MVD, MYH10, MYH9, MYL12B, MYL4, MYL6B, NADSYN1, NAE1, NANS, NAP1L1, NAP1L4, NAPA, NAPRT, NIF3L1, NIT1, NIT2, NME1, NME2, NPEPPS, NQO2, NR2C2AP, NSF, NSFL1C, NT5C3A, NUDCD2, NUDT5, NUTF2, OLA1, OTUB1, OXSR1, P4HB, PA2G4, PAFAH1B1, PAFAH1B2, PAFAH1B3, PAICS, PARK7, PCBD1, PCBD2, PCBP1, PCMT1, PDCD5, PDCD6, PDCD6IP, PDE12, PDIA3, PDXP, PEBP1, PEPD, PFAS, PFKL, PFKM, PFKP, PFN1, PGAM1, PGD, PGK1, PGLS, PGM2, PGM2L1, PGP, PHPT1, PIN1, PIP4K2A, PITHD1, PITPNA, PITPNB, PKLR, PKM, PLIN3, PNP, PNPO, POTEJ, PPA1, PPBP, PPCS, PPIA, PPIE, PPIL1, PPIL3, PPME1, PPP1R7, PPP2CA, PPP2R1A, PPP2R1B, PPP2R5D, PPP5C, PPP6R1, PPP6R3, PRDX1, PRDX2, PRDX5, PRDX6, PREP, PRKACA, PRKAR1A, PRMT5, PRPS1, PRPSAP1, PRPSAP2, PRSS1, PSMA1, PSMA2, PSMA3, PSMA4, PSMA5, PSMA6, PSMA7, PSMB1, PSMB2, PSMB3, PSMB4, PSMB5, PSMB6, PSMB7, PSMC1, PSMC2, PSMC3, PSMC4, PSMC5, PSMC6, PSMD1, PSMD10, PSMD11, PSMD12, PSMD13, PSMD14, PSMD2, PSMD3, PSMD4, PSMD5, PSMD6, PSMD7, PSMD8, PSMD9, PSME1, PSME2, PSMF1, PSMG3, PSMG4, PTGES3, PTPA, PTPN11, PTRHD1, PUDP, PURA, PYCR3, QDPR, RAB10, RAB11B, RAB15, RAB1A, RAB1B, RAB35, RAB5B, RAB5C, RAB6B, RAB8B, RAC1, RAD23A, RAD23B, RAN, RANBP1, RANGAP1, RAP1A, RAP1B, RAP2B, RDX, REXO2, RFESD, RHCE, RHOA, RIC8A, RILP, RNASE2, RNF123, RNH1, RNPEP, RPE, RPIA, RSU1, RTCA, RUVBL1, RUVBL2, S100A4, S100A6, S100A8, S100A9, SCFD1, SEC14L2, SEC14L4, SELENBP1, SERPINB1, SGTA, SH3BGRL, SH3BGRL2, SH3BGRL3, SKP1, SLC2A1, SLC4A1, SMIM1, SNCA, SOD1, SORD, SPTA1, SPTB, SRI, SRXN1, ST13, STAM, STIP1, STMN1, STOM, STX7, SUGT1, SUMO3, SVIP, TAGLN2, TALDO1, TANC2, TANGO2, TBC1D24, TBCA, TBCB, TBCEL, TCP1, TGM2, THG1L, THOP1, TKFC, TKT, TLN1, TMOD1, TMT1A, TNPO1, TP53I3, TPI1, TPM1, TPM3, TPP2, TRAP1, TSN, TTC38, TTLL12, TUBA1B, TUBB4B, TXN, TXNDC17, TXNL1, TXNRD1, UBA1, UBA5, UBAC1, UBB, UBE2K, UBE2L3, UBE2M, UBE2N, UBE2O, UBE2V1, UBE2V2, UBR4, UBXN1, UCHL3, UCHL5, UFC1, UFM1, UGP2, URM1, UROD, UROS, USP14, USP15, USP5, USP9X, VAPA, VCP, VPS25, VPS4A, VTA1, WARS1, WBP2, WDR1, WDR77, WIPI2, WNK1, XK, XPNPEP3, XPO1, XPO4, XPO7, YARS1, YBX3, YKT6, YOD1, YWHAB, YWHAE, YWHAQ, YWHAZ, ZC3HAV1, ZC3HAV1L

Column: pone.0276904.s007.xlsx-HCC_VS_HC-ID; pone.0276904.s007.xlsx-Sheet1-ID
Caption: erythroid differentiation [33–36], suggesting that erythropoiesis is abnormal in established HCC (Fig 6B and **S7 Table**)  List of differentially expressed RBC proteins in patients with LC and HCC.(XLSX)  Click here for additional data file
Genes (124): ABCB6, ACTN4, ACYP1, AIDA, AKR1E2, ALDOC, ANXA7, AP2M1, AP2S1, ARHGAP1, ATP6V1H, CA1, CD59, CFL1, CHORDC1, CLIC2, CRLF3, CROCC2, CSNK1A1, CSNK2A1, CTPS1, CUL2, CUL5, DBNL, DCAF11, DNM2, DTYMK, EEF2, EHBP1L1, EIF4B, EIF4EBP1, ENO2, EPB41, FAH, FERMT3, FLNA, FN3KRP, GAPVD1, GBE1, GMPPB, GMPR, GPHN, GSTT1, GYPA, H2BC12, H4C1, HBA1, HBB, HBE1, HBG1, HBG2, HDDC2, HDHD2, HGS, HINT1, HNRNPK, HPS1, HSP90AA1, HSPH1, IGBP1, IRGQ, KPNA6, KRAS, KRT10, LAP3, LDHB, LSM3, MAP2K1, MAP2K3, MAPK1IP1L, MPST, NPEPPS, NUTF2, PAFAH1B2, PCBD2, PDCD5, PDIA3, PNPO, PPCS, PPP6R1, PPP6R3, PRDX2, PRSS1, PSMA4, PSMB3, PSMD13, PSMG4, PTPN11, PURA, QDPR, RAB1A, RAB35, RAD23B, RIC8A, RNPEP, S100A6, S100A8, SEC14L2, SERPINB1, SGTA, SH3BGRL2, SH3BGRL3, SRXN1, STAM, SUGT1, SVIP, TANC2, TBCB, TMT1A, TPI1, TPM3, TUBA1B, UBA5, UBE2M, UFM1, USP9X, VAPA, VPS25, VPS4A, WBP2, WIPI2, XK, YBX3, YWHAQ

Column: pone.0276904.s007.xlsx-HCC_VS_HC-Genename; pone.0276904.s007.xlsx-Sheet1-Genename
Genes (124): ABCB6, ACTN4, ACYP1, AIDA, AKR1E2, ALDOC, ANXA7, AP2M1, AP2S1, ARHGAP1, ATP6V1H, CA1, CD59, CFL1, CHORDC1, CLIC2, CRLF3, CROCC2, CSNK1A1, CSNK2A1, CTPS1, CUL2, CUL5, DBNL, DCAF11, DNM2, DTYMK, EEF2, EHBP1L1, EIF4B, EIF4EBP1, ENO2, EPB41, FAH, FERMT3, FLNA, FN3KRP, GAPVD1, GBE1, GMPPB, GMPR, GPHN, GSTT1, GYPA, H2BC12, H4C4, HBA2, HBB, HBE1, HBG1, HBG2, HDDC2, HDHD2, HGS, HINT1, HNRNPK, HPS1, HSP90AA1, HSPH1, IGBP1, IRGQ, KPNA6, KRAS, KRT10, LAP3, LDHB, LSM3, MAP2K1, MAP2K3, MAPK1IP1L, MPST, NPEPPS, NUTF2, PAFAH1B2, PCBD2, PDCD5, PDIA3, PNPO, PPCS, PPP6R1, PPP6R3, PRDX2, PRSS1, PSMA4, PSMB3, PSMD13, PSMG4, PTPN11, PURA, QDPR, RAB1A, RAB35, RAD23B, RIC8A, RNPEP, S100A6, S100A8, SEC14L2, SERPINB1, SGTA, SH3BGRL2, SH3BGRL3, SRXN1, STAM, SUGT1, SVIP, TANC2, TBCB, TMT1A, TPI1, TPM3, TUBA1B, UBA5, UBE2M, UFM1, USP9X, VAPA, VPS25, VPS4A, WBP2, WIPI2, XK, YBX3, YWHAQ

Column: pone.0276904.s005.xlsx-LC_VS_HC-ID
Caption: (79 upregulated and 78 downregulated) was identified in RBCs at the onset of LC (**S5 Table**)  List of differentially expressed RBC proteins in patients with LC and healthy controls.(XLSX)  Click here for additional data file
Genes (157): ACTN4, ACTR2, ACYP1, ADH5, AKR1A1, ALB, ANXA7, AP2M1, ASL, ATP2B1, ATP2B4, ATP6V1H, CA1, CARHSP1, CAT, CCT7, CD59, CFL1, CHORDC1, CIAO1, CLIC2, CNRIP1, CRLF3, CROCC2, CSNK1A1, CTPS2, CUL5, CYB5A, CZIB, DBNL, DCAF11, DDT, DNM2, DPP3, DTYMK, DYNLL2, EEF2, EIF2S1, EIF4EBP1, EIF5, ENOSF1, EPB41, FAH, FDPS, FERMT3, FKBP1A, FLNA, FLOT1, FN3K, GABARAPL2, GALT, GBE1, GGCT, GLIPR2, GLO1, GMPPB, GNB1, GPX4, GRHPR, GYPA, HBA1, HBB, HBE1, HBG1, HDDC2, HDHD2, HGS, HINT1, HNRNPK, HPS1, HSP90AA1, IMPA1, KPNA6, KRAS, KRT10, KRT14, KRT2, KRT6B, LDHB, MAP2K1, MAP2K2, MAP2K3, MOB1B, MPST, MTAP, MYH9, MYL12B, MYL4, MYL6B, NPEPPS, NT5C3A, NUDCD2, NUDT5, NUTF2, OXSR1, PAFAH1B2, PAICS, PCBD2, PDIA3, PNPO, PPCS, PPIE, PPIL1, PPP2R1B, PPP6R1, PRDX2, PRKACA, PRPS1, PRSS1, PSMA1, PSMA4, PSMC5, PSMD13, PSMD5, PTPN11, PYCR3, RAB1A, RAB35, RAB5C, RAD23B, RANGAP1, RDX, RHOA, RNPEP, RUVBL2, S100A8, SERPINB1, SGTA, SH3BGRL2, SKP1, SMIM1, SRXN1, SUGT1, SUMO3, SVIP, TANC2, TP53I3, TPI1, TPM3, TTLL12, TUBA1B, UBA1, UBA5, UBE2M, UBR4, UFM1, UROS, USP15, USP9X, VPS25, VPS4A, WBP2, WIPI2, XK, YARS1, YKT6, YWHAQ

Column: pone.0276904.s005.xlsx-LC_VS_HC-Genename
Genes (157): ACTN4, ACTR2, ACYP1, ADH5, AKR1A1, ALB, ANXA7, AP2M1, ASL, ATP2B1, ATP2B4, ATP6V1H, CA1, CARHSP1, CCT7, CD59, CDKN2A, CFL1, CHORDC1, CIAO1, CLIC2, CNRIP1, CRLF3, CROCC2, CSNK1A1, CTPS2, CUL5, CYB5A, CZIB, DBNL, DCAF11, DDT, DNM2, DPP3, DTYMK, DYNLL2, EEF2, EIF2S1, EIF4EBP1, EIF5, ENOSF1, EPB41, FAH, FDPS, FERMT3, FKBP1A, FLNA, FLOT1, FN3K, GABARAPL2, GALT, GBE1, GGCT, GLIPR2, GLO1, GLYAT, GMPPB, GNB1, GPX4, GRHPR, GYPA, HBA2, HBB, HBE1, HBG1, HDDC2, HDHD2, HGS, HINT1, HNRNPK, HPS1, HSP90AA1, IMPA1, KPNA6, KRAS, KRT10, KRT14, KRT2, KRT6B, LDHB, MAP2K1, MAP2K2, MAP2K3, MOB1B, MPST, MYH9, MYL12B, MYL4, MYL6B, NPEPPS, NT5C3A, NUDCD2, NUDT5, NUTF2, OXSR1, PAFAH1B2, PAICS, PCBD2, PDIA3, PNPO, PPCS, PPIE, PPIL1, PPP2R1B, PPP6R1, PRDX2, PRKCA, PRPS1, PRSS1, PSMA1, PSMA4, PSMC5, PSMD13, PSMD5, PTPN11, PYCR3, RAB1A, RAB35, RAB5C, RAD23B, RANGAP1, RDX, RHOA, RNPEP, RUVBL2, S100A8, SERPINB1, SGTA, SH3BGRL2, SKP1, SMIM1, SRXN1, SUGT1, SUMO3, SVIP, TANC2, TP53I3, TPI1, TPM3, TTLL12, TUBA1B, UBA1, UBA5, UBE2M, UBR4, UFM1, UROS, USP15, USP9X, VPS25, VPS4A, WBP2, WIPI2, XK, YARS1, YKT6, YWHAQ

Column: pone.0276904.s004.xlsx-PRM_precurcors-GeneName
Caption: globins in another cohort of LC, HCC, and HC using RPM technology (S3 and **S4**)  List of PRM precursors qualified for quantification of the selected proteins.(XLSX)  Click here for additional data file
Genes (18): ANXA7, CD44, CDC37, GMPR, GYPA, HBA1, HBB, HBD, HBE1, HBG1, HBG2, HBM, HBZ, PDCD5, QDPR, RIC8A, S100A4, SMIM1

Column: pone.0276904.s006.xlsx-HCC_VS_LC-ID; pone.0276904.s006.xlsx-HCC_VS_LC-Genename
Caption: We identified 57 DEPs (26 upregulated and 31 downregulated) in HCC compared with LC (**S6 Table**)  List of differentially expressed RBC proteins in patients with HC and HCC.(XLSX)  Click here for additional data file
Genes (57): AHSP, AIDA, AKR1E2, ALDOC, ANXA7, AP2A1, AP2M1, CLIC2, CROCC2, CSNK2A1, CTPS1, CTPS2, CUL5, CYB5A, EEF2, EHBP1L1, EIF2S1, FAM114A2, FKBP1A, FLOT1, GABARAPL2, GMPR, GPHN, GPX4, GSTT1, HBG2, HGS, KRAS, KRT14, LAP3, LSM3, MAP2K1, MAP2K2, MAP2K3, MAPK1IP1L, MOB1B, MVD, MYL6B, PDCD5, PITPNB, PPIL1, PPP2R1B, PSMB6, PYCR3, QDPR, RAB5C, RDX, S100A6, SMIM1, SUMO3, SVIP, TBCB, TTLL12, UROS, VAPA, YARS1, YKT6

Column: pone.0276904.s003.xlsx-Tested_proteins_by_PRM-Gene
Caption: differentially expressed globins in another cohort of LC, HCC, and HC using RPM technology (**S3**)  List of selected proteins verified in another cohort of patients with LC (n = 9), HCC (n = 11), and HC (n = 10) using an RPM strategy.SMIM1 and ANXA7 are the top two confirmed proteins.(XLSX)  Click here for additional data file
Genes (17): ANXA7, CD44, CDC37, GYPA, HBA1, HBB, HBD, HBE1, HBG1, HBG2, HBM, HBZ, PDCD5, QDPR, RIC8A, S100A4, SMIM1
